Gene lists read by software from the paper's tables and supplementary files (Rummagene). Names were converted to human gene symbols, whatever the organism studied; row order is not kept.

Genes (50): SYDE1, CCN1, CAVIN1, POSTN, SERPINE1, PALLD, ALDH1A3, SRPX2, KIRREL1, LUM, COL1A1, GNG12, FAP, IGF2BP2, NNMT, EHD2, COL4A2, EVA1A, SNAI2, TWIST2, IGFBP3, MMP2, FHL2, LOX, CFH, OSMR, COL6A3, AKR1B1, S100A16, LTBP2, C1R, COL12A1, CAV1, FBN1, TAGLN, BGN, AKAP12, CCN2, ANPEP, TM4SF1, EGFR, COL1A2, TGFBI, IGFBP7, COL5A1, DPP9, RAI14, S100A10, COL3A1, FN1
Column: Table2.XLSX-Stable6-Supplementary_Table6_50_genes_with_similar_expression_pattern_to_NNMT_gene_by_STRING
Caption: Click here for additional data file

Paper: PMC9644023
